Source: Rummagene, which extracts columns of genes from supplementary tables. Genes are given as human symbols even where the study used another organism, and not in the table's order.

Genes (22): TLR4 TNF IFNG IL1R2 TLR2 TOLLIP IL1RN CHUK TICAM2 TGFB1 H3-3A CXCL8 IRAK1 NCOR1 IL1A IKBKB MYD88 IL1R1 IL10 LTA NFKB1 AKT1
Column: 1471-2164-9-447.nxml--Gene_symbol
Caption: not shown. Gene expression differences detected from total RNA samples from each of the **4**  Real time qRT-PCR primer sequences, optimum primer concentrations and amplicon sizes for all validated genesAKT1CHUKH3F3AIFNGIKBKBIL10IL1AIL1R1IL1R2IL1RNIL8IRAK1LTAMAPAPK2MYD88NCOR1NFKB1TGFB1TICAM2TLR2TLR4TNFTOLLIP

Paper: PMC2569068
